Paper: PMC11882582
Source: Rummagene, which extracts columns of genes from supplementary tables. Genes are given as human symbols even where the study used another organism, and not in the table's order.

Column: fcell-13-1532491.nxml-TABLE_1-Molecules
Genes (7): POLD1, HHLA2, MMP2, CD226, KLRK1, VHL, SLC7A11
